Gene lists read by software from the paper's tables and supplementary files (Rummagene). Names were converted to human gene symbols, whatever the organism studied; row order is not kept.

Genes (10): FAM111A, FOXP4, IRX4, LDAH, LILRA3, RFX6, SMARCA2, STAT3, STAT5A, SUN2
Column: main.nxml--Nearby_genes
Caption: to be associated with PCa in Japanese and Chinese and 11 SNPs in Tunisians (**Table 1**)  SNPs indentified in genome-wide association studies in Asian populationsC2orf43IRX4FOXP4RFX6UnknownFAM111ARAD23B–KLF4LILRA3SMARCA2STAT5ASTAT3LOC646851SUN2

Paper: PMC5832886
